Paper: PMC7305327
Gene lists read by software from the paper's tables and supplementary files (Rummagene). Names were converted to human gene symbols, whatever the organism studied; row order is not kept.

Column: 41467_2020_16880_MOESM13_ESM.xlsx-Figure_2b-Unnamed_1; 41467_2020_16880_MOESM13_ESM.xlsx-Figure_2d-Unnamed_1; 41467_2020_16880_MOESM13_ESM.xlsx-Figure_4b-Unnamed_1; 41467_2020_16880_MOESM4_ESM.xlsx-Sheet1-Unnamed_1
Caption: mutant spacer were annealed and ligated into pLenti-crRNA-IF. Sequences are listed in Supplementary Data **1–4**  Supplementary Data 1
Genes (5): HBB, IL1B, IL1R2, POU5F1, SOX2

Column: 41467_2020_16880_MOESM13_ESM.xlsx-Figure_7b-Unnamed_1
Genes (10): ADGRE5, APEX1, DNAJC22, HBB, PRDM1, SACK1H, SH3BP1, SLC25A1, SNX30, TOMM40L

Column: 41467_2020_16880_MOESM13_ESM.xlsx-Figure_7c-Unnamed_1
Genes (8): BZW1, IRAK3, ITPA, NMT2, PABPN1, SRP19, THEM6, ZBTB10

Column: 41467_2020_16880_MOESM11_ESM.xlsx-HBB_-173bp-Unnamed_9
Caption: SpCas9 gRNA. And for the prediction of PasCascade-VPR, we allowed mismatches in 6th, 12th, 1**8**  Supplementary Data 8
Genes (7): CD180, FGL2, GLIS2, HSP90AB1, IKZF3, SIX2, UBALD2

Column: 41467_2020_16880_MOESM11_ESM.xlsx-HBB_-126bp-Unnamed_9
Caption: SpCas9 gRNA. And for the prediction of PasCascade-VPR, we allowed mismatches in 6th, 12th, 1**8**  Supplementary Data 8
Genes (12): ADGRE5, APEX1, ARHGEF16, DNAJC22, MTMR4, PRDM1, SACK1H, SERTAD2, SH3BP1, SLC25A14, SYNPO, TOMM40L

Column: 41467_2020_16880_MOESM11_ESM.xlsx-HBG_-159bp-Unnamed_9
Caption: SpCas9 gRNA. And for the prediction of PasCascade-VPR, we allowed mismatches in 6th, 12th, 1**8**  Supplementary Data 8
Genes (9): BZW1, GIMAP8, GRHL2, ITPA, NMT2, PABPN1, SRP19, THEM6, ZBTB10
